Paper: PMC6013546
Gene lists read by software from the paper's tables and supplementary files (Rummagene). Names were converted to human gene symbols, whatever the organism studied; row order is not kept.

Column: 12015_2018_9821_MOESM2_ESM.xlsx-significant_genes-gene
Caption: used to define significantly differentially expressed genes. RNA-Seq results are accessible in supplementary data **3**  (XLSX 3130 kb)
Genes (1595): AASDH, AASDHPPT, AATF, ABCB1, ABCE1, ABHD10, ABHD16A, ABHD4, ABI1, ABRACL, ACAA1, ACAA2, ACAD11, ACAT2, ACBD6, ACKR1, ACO1, ACO2, ACP1, ACP6, ACSS1, ACSS2, ACTL6A, ACTL6B, ACTR3, ACTR8, ACVR1, ACYP1, ACYP2, ADGRG3, ADGRG6, ADH5, ADIPOR1, ADK, ADPRHL1, ADPRS, ADSS2, AFTPH, AGAP4, AGPAT1, AIMP1, AK8, AKAP7, AKAP8L, AKR1C1, AKR1C3, AKR7L, AKTIP, ALAS1, ALAS2, ALCAM, ALDH18A1, ALDH2, ALG12, ALG14, ALG3, ALKBH1, ALKBH2, ALKBH3, ALOX5AP, AMD1, AMFR, AMN1, ANAPC10, ANAPC13, ANGPTL1, ANKHD1, ANKIB1, ANKRA2, ANKRD37, ANKRD50, ANKRD55, ANXA1, ANXA3, ANXA4, ANXA7, AP1S2, AP3B1, APEX2, APH1A, APOBEC3C, APOC1, APOE, APOL3, APOO, AQP4, ARAF, ARB2A, AREL1, ARFGAP3, ARHGAP17, ARHGEF33, ARK2N, ARL13B, ARL14EP, ARL4A, ARL6IP1, ARL6IP6, ARMCX1, ARMCX2, ARMCX3, ARMCX5, ARMCX5-GPRASP2, ARMCX6, ASAH1, ASB2, ASB9, ASNS, ASNSD1, ATAT1, ATE1, ATF7IP, ATG16L1, ATG4C, ATG5, ATIC, ATL1, ATOH8, ATOX1, ATP23, ATP2B1, ATP5MC1, ATP6V1E2, ATP8B3, ATPAF1, ATRAID, ATXN10, AUH, AVP, AZI2, AZIN1, B3GNT2, B4GALT3, BAMBI, BBS10, BCAP31, BCCIP, BCL2A1, BCS1L, BEX1, BHLHE40, BID, BKGD, BLMH, BLVRA, BOD1L2, BRCC3, BRIX1, BRMS1, BSDC1, BTBD1, BTBD3, BTK, BTN3A3, BTNL2, BUB3, BUD13, C10orf88, C10orf95, C11orf24, C11orf68, C15orf61, C18orf21, C1QL1, C1orf122, C1orf162, C1orf198, C1orf50, C1orf74, C20orf141, C21orf91, C3orf38, C4orf46, C5orf34, C6orf136, C7orf25, C9orf57, CA8, CALHM2, CALHM6, CAMKMT, CAPN7, CASP1, CASP3, CASP4, CASP9, CBFB, CBLN3, CBY2, CCDC107, CCDC112, CCDC127, CCDC159, CCDC172, CCDC25, CCDC28B, CCDC6, CCDC77, CCDC82, CCDC86, CCDC90B, CCDC91, CCNG1, CCNY, CCRL2, CD164, CD1C, CD200, CD22, CD300A, CD34, CD79B, CD9, CDC123, CDC23, CDC34, CDCA4, CDCA7, CDK17, CDK2AP2, CDK5, CDKN2AIP, CEACAM16, CELA1, CENPA, CENPC, CENPK, CENPU, CEP57, CEP70, CEP83, CEP89, CERS5, CETN2, CFAP20, CFAP69, CFAP96, CHCHD4, CHCHD7, CHERP, CHMP2B, CHMP4A, CHMP5, CHMP6, CHN2, CHPT1, CIAPIN1, CIBAR1, CINP, CKB, CKS1B, CLASRP, CLDN10, CLEC18C, CLEC2B, CLEC3A, CLK4, CLN5, CLPP, CLU, CMC1, CMC2, CMPK1, CMTM3, CMTM5, CMTR2, CNGA1, CNN1, CNN3, CNOT7, CNPY3, CNPY4, COA4, COA5, COA6, COG1, COIL, COL4A5, COMMD10, COMMD4, COMMD7, COMMD8, COPS2, COPS3, COPS6, COQ5, COQ8A, COQ9, CORO1C, COX11, COX14, COX17, CPQ, CPSF3, CRADD, CRBN, CRELD2, CRHBP, CRIPT, CRISP1, CRNKL1, CRP, CRYGD, CRYL1, CRYZ, CS, CSGALNACT2, CSPG4, CSTF1, CSTF2, CSTF2T, CSTF3, CTBS, CTCF, CTDSPL2, CTNNA1, CTNNBL1, CUL1, CUL2, CUL4A, CUTC, CWC22, CXCL14, CXXC5, CYB561A3, CYC1, CYP27B1, CYRIB, CYSLTR1, CYTL1, CZIB, DACH1, DAD1, DCAF13, DCPH1, DCTN6, DDB2, DDI1, DDIT4, DDX1, DDX10, DDX20, DDX23, DDX3X, DDX3Y, DDX47, DDX59, DDX60, DECR1, DEDD, DELE1, DEMA1, DERL2, DESI2, DEUP1, DEXI, DGLUCY, DGUOK, DHX15, DHX32, DIABLO, DMAC2, DNAAF11, DNAJA1, DNAJA2, DNAJB11, DNAJC12, DNAJC25, DNAJC8, DNASE1L3, DNLZ, DNTTIP1, DPAGT1, DPH5, DPM2, DPYD, DUSP1, DUSP11, DUSP12, DYNLRB1, DYNLT3, EAPP, EBP, ECHS1, ECSCR, ECSIT, EEIG2, EFCAB14, EFCAB9, EFHD1, EGFL6, EIF2B1, EIF2B5, EIF4A3, EIF4EBP1, EIPR1, ELK3, ELOVL1, ELP5, EMC3, EMC4, EMC7, EMC8, ENOPH1, ENTR1, EOLA2, EPB41L4B, EPHX4, EPM2AIP1, EPSTI1, ERAL1, ERCC8, ERG28, ERLEC1, ERLN, ERMARD, ERMP1, ERO1A, ESD, ETAA1, ETFB, ETFDH, ETFRF1, ETS2, EXOC4, EXOSC7, EXTL2, EZR, F8, F8A1, FA2H, FABP4, FAM185A, FAM199X, FAM216A, FAM221A, FAM24B, FAM8A1, FANCL, FAR1, FAR2, FARSB, FAS, FBF1, FBXL3, FBXL4, FBXL5, FBXO22, FBXO28, FBXO7, FBXO8, FBXW5, FBXW7, FCGRT, FCHO2, FCN1, FEM1B, FEZ2, FGF9, FKBP1B, FLAD1, FLOT1, FMR1, FN3KRP, FOLR2, FOLR3, FOXC1, FOXI3, FOXO1, FRG1, FTCDNL1, FUBP3, FUCA1, FUT8, FXYD6, G3BP1, G3BP2, G6PC3, GAB3, GABPB1, GABRA1, GABRE, GADD45A, GALC, GALE, GALNT1, GALNT7, GAPT, GAR1, GAS1, GATB, GATM, GBGT1, GCA, GDA, GDI2, GFM1, GID8, GIMAP2, GIMAP7, GINM1, GIT2, GLMN, GLRX5, GLT8D1, GLYATL2, GMCL1, GMNN, GMPS, GNA15, GNPAT, GNPDA2, GNPTG, GOLGA5, GOLGA6D, GOLGB1, GOLT1B, GON7, GPAA1, GPALPP1, GPATCH11, GPD1, GPN1, GPN3, GPR146, GPS2, GPX7, GREM1, GRHPR, GRPEL1, GSN, GSPT2, GSTA4, GSTM5, GSTT1, GTF2A2, GTF2B, GTF2E2, GTF2F2, GTF2I, GTF3C3, GTPBP4, GTSF1, GUCY1B1, GXYLT2, H1-0, H1-2, H1-4, H2AC17, H2AC6, H2BC15, H2BC21, H2BC3, H2BC5, H3C12, H3C6, HACD1, HACD3, HACL1, HAPLN2, HAS2, HAUS4, HBB, HBP1, HBQ1, HCCS, HDAC6, HDDC3, HDHD2, HDIP1, HDX, HEBP1, HIBCH, HINFP, HIPK3, HLA-DPB1, HLA-DRB5, HMBS, HMGCL, HNRNPH2, HNRNPLL, HNRNPR, HOPX, HOXA9, HPGD, HSBP1L1, HSD17B10, HSD17B11, HSD17B8, HSP90B1, HSPA14, HSPA1L, HSPA4, HSPD1, HTATIP2, HTATSF1, HTRA2, ICAM2, ID1, IDH1, IDH3A, IDH3G, IDI1, IFI27L1, IFIH1, IFIT2, IFIT5, IFNGR1, IFNGR2, IFRD2, IFT122, IFT25, IGBP1, IL2, IL20, IL7, IMMP2L, IMMT, IMP4, IMPA1, IMPDH2, INAFM1, ING2, INHA, INPP5K, INSYN1, INTS12, INTS6L, IQCB1, IQUB, IRF2, IRF5, ISOC1, ITGA10, ITGB1BP1, ITGB3BP, ITM2A, IVL, IWS1, JAK2, JRKL, JTB, KAT2B, KAT8, KBTBD3, KCNA2, KCNC3, KCNG4, KCNN4, KCTD13, KDM3A, KEAP1, KHDC1L, KHDRBS1, KHDRBS2, KIAA0586, KIAA1586, KIF23, KIF5B, KIFAP3, KIFBP, KIZ, KLF1, KLF10, KLHDC2, KLHDC3, KLHL9, KREMEN2, KRR1, KRT31, KRTAP24-1, KXD1, LACTB2, LAMTOR2, LAPTM4A, LCLAT1, LCMT1, LCOR, LCP1, LCP2, LDAH, LDOC1, LEMD3, LENG1, LEO1, LEPROTL1, LIG4, LIN37, LIN7A, LIN9, LIPA, LMAN2L, LMO3, LPL, LPXN, LRIF1, LRMDA, LRRC43, LRRC4C, LRRC59, LRRC70, LSM2, LSM5, LTA4H, LUC7L, LXN, LY86, LYN, LYPLA1, LYPLA2, LYPLAL1, LYRM1, LYSMD2, MACROH2A2, MAD2L1, MAD2L1BP, MAF1, MAGED2, MALSU1, MANSC4, MAP3K1, MAP3K7, MAPK9, MAPRE1, MBNL2, MCEE, MCM7, MCRS1, MCU, MCUB, MECP2, MED11, MED28, MED30, MED7, MED8, MEMO1, METAP2, METTL25, MFN1, MGMT, MGST2, MID1IP1, MIEN1, MIER1, MIF4GD, MINPP1, MKRN2, MLH1, MLLT3, MLX, MMS19, MMUT, MNAT1, MOB1A, MOCS2, MORF4L2, MOSPD2, MPHOSPH10, MPHOSPH6, MPND, MRAP2, MRE11, MRFAP1L1, MRGBP, MRPL1, MRPL17, MRPL18, MRPL20, MRPL22, MRPL24, MRPL27, MRPL28, MRPL3, MRPL34, MRPL36, MRPL43, MRPL48, MRPL54, MRPL9, MRPS12, MRPS18A, MRPS2, MRPS22, MRPS26, MRPS35, MRPS6, MRRF, MS4A8, MSL1, MSLN, MSMP, MSN, MTERF1, MTF2, MTFR1L, MTHFD2, MTHFS, MTM1, MTNAP1, MTRR, MTSS1, MTX1, MTX2, MXI1, MYCT1, MYD88, MYG1, MYL12B, MYNN, NAA10, NAA15, NAE1, NAP1L3, NAPG, NAPSA, NARS2, NAT10, NCF4, NCOA1, NDEL1, NDN, NDRG4, NDUFA12, NDUFA8, NDUFAB1, NDUFAF2, NDUFAF4, NDUFAF5, NDUFB5, NDUFS1, NDUFS4, NEMP1, NENF, NEU2, NFE2, NFE2L2, NGLY1, NGRN, NHLRC3, NICOL1, NIPSNAP1, NIPSNAP3B, NIT2, NME2, NME4, NMNAT3, NMRAL1, NMRK1, NMU, NOAZFP, NOB1, NOL10, NOP16, NOPCHAP1, NPEPL1, NPFFR1, NPM3, NPNT, NPRL2, NPTN, NR1H2, NR1H3, NR3C2, NRIP1, NSDHL, NSMCE1, NSMCE3, NSMCE4A, NT5C1B, NT5C3B, NT5DC2, NTRK1, NUB1, NUBP2, NUDCD2, NUDT11, NUDT14, NUDT21, NUP88, NXPE2, NXT1, NXT2, OAS1, OCEL1, OCIAD2, ODC1, OMA1, OPA1, OR2B3, OR2L3, OR4D5, OR4S1, OR52W1, OR9Q1, ORAI1, ORAI3, ORC3, ORC5, OSGIN2, OTUD6B, OXLD1, OXR1, OXSM, P3H1, PAAF1, PABIR1, PACC1, PAFAH1B3, PAK1, PAK1IP1, PANK2, PAQR9, PARP2, PARP4, PATE1, PATZ1, PAXBP1, PCCB, PCDHA3, PCDHB10, PCDHGA6, PCNX4, PDCD10, PDCD2, PDCD6IP, PDE6G, PDF, PDIA4, PDLIM4, PDRG1, PDS5B, PDXDC1, PDXP, PDZD11, PEBP1, PEF1, PELI2, PELO, PET117, PEX19, PF4, PFDN1, PFDN6, PFKM, PFKP, PGM2, PGRMC1, PHF20L1, PHF5A, PHF6, PHGDH, PIAS1, PIDD1, PIGC, PIGF, PIGH, PIGK, PIGN, PIGP, PIH1D1, PIN4, PIP4K2A, PIP4P2, PIRT, PJA1, PJA2, PJVK, PKIG, PLAA, PLAAT3, PLAGL1, PLAU, PLCL2, PLEKHB1, PLEKHF2, PLN, PLPP3, PLRG1, PLS3, PLSCR1, PM20D1, PMAIP1, PMPCB, POC1B, POLDIP2, POLDIP3, POLR1F, POLR2D, POLR2K, POLR3D, POLR3F, POLR3GL, POLR3K, PORCN, PPAN, PPBP, PPIL4, PPME1, PPP1CA, PPP1R12A, PPP1R7, PPP2R1A, PPP6C, PPT1, PRAF2, PRCP, PRDM13, PRDX3, PREP, PRG2, PRIM1, PRKG2, PRLHR, PRM3, PRMT2, PRMT9, PRNP, PROK2, PROS1, PRPF18, PRPF38A, PRPS1, PRRC1, PRSS3, PRSS33, PRSS8, PSENEN, PSIP1, PSMA1, PSMA2, PSMA3, PSMB10, PSMC5, PSMC6, PSMD1, PSMD10, PSMD12, PSMD14, PSMD2, PSME2, PSMG2, PTER, PTPN6, PTPRK, PTRH2, PTTG1, PUDP, PUS3, PUS7L, PXN, PYCARD, PYCR2, QDPR, QPCT, QTGAL, QTRT1, R3HCC1, R3HCC1L, RAB14, RAB1A, RAB24, RAB40A, RAB4A, RAB5IF, RAB9A, RABEPK, RABGGTB, RAC2, RAD18, RAD21, RAD51C, RAD54B, RAE1, RAF1, RALGAPB, RAMAC, RAMP2, RANBP2, RANBP6, RAP2C, RARS2, RASL11B, RASSF1, RBBP7, RBCK1, RBM12, RBM15B, RBM18, RBM42, RBM45, RBM7, RCBTB1, RDX, RECQL, REEP5, REN, REV1, REXO4, RFK, RFNG, RFX5, RFX7, RHEX, RHOT1, RIPK2, RIT1, RMI1, RMP64, RNASEH2B, RNASEH2C, RNF138, RNF139, RNF167, RNF19A, RNF208, RNF25, RNF6, RNFT1, RNH1, RNMT, RO60, RP9, RPA1, RPA3, RPAP3, RPF1, RPF2, RPP40, RPRD1A, RPS6KC1, RPUSD4, RRAGA, RRAGB, RRAGC, RRM1, RRM2B, RSBN1, RTCB, RTL8C, RTN3, RTRAF, RWDD2A, RWDD3, RXRB, S100A4, S1PR4, SAE1, SAMD13, SAMSN1, SAP30, SARAF, SAXO6, SBDS, SCAMP2, SCD, SCGB2A1, SCML1, SCNM1, SCOC, SCYL2, SDCCAG8, SDHAF1, SDHAF3, SDHB, SDHD, SDR39U1, SEC13, SEC23A, SEC24B, SELL, SELPLG, SENP7, SEPHS2, SERPINA5, SERPINE1, SESN1, SEZ6L, SF3B6, SFSWAP, SFT2D3, SFXN4, SGCA, SH3BGRL, SHH, SIGMAR1, SIL1, SIRT1, SIVA1, SLAIN1, SLC17A7, SLC18A2, SLC22A10, SLC22A16, SLC22A7, SLC24A5, SLC25A11, SLC25A14, SLC25A17, SLC25A24, SLC25A26, SLC25A28, SLC25A46, SLC27A2, SLC29A3, SLC2A8, SLC35A4, SLC35A5, SLC35B2, SLC35B3, SLC35D2, SLC35G2, SLC37A4, SLC39A1, SLC39A3, SLC39A8, SLC4A1AP, SLC5A7, SLC66A3, SLC71A2, SLC7A3, SLC9B2, SLCO1B3, SLCO2A1, SLFN11, SLIRP, SMAP1, SMARCAL1, SMARCB1, SMARCE1, SMC2, SMC4, SMG9, SMIM15, SMIM20, SMIM8, SMNDC1, SNAPC5, SNRK, SNRNP27, SNRPB, SNRPD1, SNRPD3, SNRPE, SNRPG, SNTB1, SNU13, SNX10, SNX16, SORL1, SOX18, SP3, SPAG7, SPART, SPCS2, SPDYC, SPG21, SPI1, SPIN2B, SPIN4, SPINK13, SPMIP5, SQOR, SRD5A1, SRI, SRP19, SRXN1, SSMEM1, ST7, STARD3NL, STARD4, STOML2, STT3B, STUB1, STX5, STX8, SUMF1, SUMO1, SUPT20H, SUPV3L1, SURF1, SURF2, SVBP, SYPL1, SYT8, TACC3, TAF10, TAF11, TAF9B, TANK, TAOK3, TARM1, TARS1, TAS1R2, TAS2R5, TBC1D19, TBC1D23, TBC1D25, TBCB, TBCC, TBCE, TBK1, TBPL1, TCEA1, TCP1, TCP11L2, TEC, TENT2, TENT5A, TERB2, TEX10, TEX2, TEX264, TEX30, TFB1M, TFB2M, TFEC, TFR2, TGFBI, TGFBRAP1, TGIF1, TGM6, TGS1, THAP1, THAP8, THOC6, THYN1, TIFAB, TIMCC, TIMM17A, TIMM21, TIMM23, TIMM29, TIMM8B, TIMMDC1, TIMP3, TIPARP, TLR1, TLR2, TM2D3, TM6SF1, TM9SF3, TMCO1, TMCO6, TMED1, TMED7, TMEM115, TMEM120A, TMEM125, TMEM126A, TMEM147, TMEM14A, TMEM14C, TMEM167B, TMEM183A, TMEM216, TMEM223, TMEM242, TMEM248, TMEM256, TMEM272, TMEM38B, TMEM42, TMEM60, TMEM70, TMEM80, TMEM9B, TMOD4, TMSB15B, TMX2, TMX4, TNFSF10, TNFSF11, TNIP2, TNKS2, TOMM22, TOMM34, TOMM5, TOMM6, TOP1, TOPORS, TOR1A, TOR3A, TOX3, TP53INP1, TPK1, TPSAB1, TPSB2, TRIAP1, TRIM21, TRIM22, TRIM28, TRIQK, TRMT11, TRMT1L, TRMT2A, TRMT61B, TRNAU1AP, TRNT1, TSEN15, TSFM, TSG101, TSLIG3A, TSPAN13, TSPAN2, TSPAN3, TSPAN31, TSPYL5, TSR2, TST, TTC14, TTC23L, TTC32, TTC33, TTC9C, TTLL9, TUBB2B, TUBB4B, TUBE1, TUSC2, TWF2, TWSG1, TXLNA, TXNDC17, TXNDC9, TXNRD1, TYW2, UBA3, UBE2A, UBE2D2, UBE2E2, UBE2E3, UBE2J1, UBE2K, UBE2Q2, UBE2Z, UBQLN2, UBQLNL, UCHL5, UCN3, UCP2, UFM1, UFSP2, UGP2, UMOD, UNC50, UPRT, UQCC2, UQCC6, UQCRC1, UQCRC2, UQCRH, URI1, UROD, USE1, USH1G, USP16, USP21, USP25, USP47, USPL1, UXS1, VAMP2, VAMP3, VAT1, VBP1, VCAM1, VCF1, VEZF1, VIPAS39, VMA12, VN1R5, VPS11, VPS25, VPS26A, VPS26B, VPS35, VPS37B, VPS39, VPS45, VRK1, VRK2, VWA5A, WARS2, WAS, WASF1, WASHC5, WASL, WBP11, WBP4, WDFY1, WDR43, WDR46, WDR75, WFDC6, WNT2, WRAP73, XPNPEP2, XPO4, XRCC1, XRN2, YEATS4, YIPF2, YIPF4, YRDC, YTHDF3, YWHAG, ZBTB11, ZBTB20, ZBTB21, ZBTB26, ZBTB5, ZBTB6, ZC3H14, ZC3H15, ZC3H8, ZCCHC18, ZCRB1, ZFAND1, ZFAND2B, ZFAND4, ZFAND6, ZFP36, ZFP37, ZFYVE21, ZHX1, ZIM2, ZKSCAN4, ZMAT5, ZMYM3, ZNF133, ZNF134, ZNF143, ZNF146, ZNF148, ZNF16, ZNF17, ZNF180, ZNF181, ZNF22, ZNF226, ZNF227, ZNF230, ZNF235, ZNF254, ZNF281, ZNF285, ZNF3, ZNF32, ZNF337, ZNF354A, ZNF366, ZNF383, ZNF384, ZNF404, ZNF436, ZNF473, ZNF484, ZNF512, ZNF540, ZNF558, ZNF560, ZNF567, ZNF582, ZNF585A, ZNF596, ZNF599, ZNF605, ZNF622, ZNF627, ZNF660, ZNF675, ZNF691, ZNF692, ZNF700, ZNF711, ZNF726, ZNF763, ZNF77, ZNF782, ZNF816, ZNF823, ZNF875, ZNF92, ZNF93, ZNHIT2, ZNHIT3, ZNRD2, ZNRF2, ZPR1, ZSCAN10, ZSCAN18, ZSCAN26, ZSCAN31, ZUP1
